Paper: PMC11977349
Source: Rummagene, which extracts columns of genes from supplementary tables. Genes are given as human symbols even where the study used another organism, and not in the table's order.

Column: evcna-6-1-36.nxml-Table_2-Target_molecule
Genes (10): CD8A, SIGLEC1, TFRC, CD9, ACKR1, MPL, CD81, CD4, CD63, CD44

Column: evcna-6-1-36.nxml-Table_3-Unnamed_4
Genes (6): ACKR1, MPL, TFRC, CD9, CD81, CD44

Column: evcna-6-1-36-SupplementaryMaterials.pdf-0-Unnamed_0
Genes (9): CD8A, CD81, ACKR1, CD9, MPL, TFRC, SIGLEC1, CD44, CD4
